Paper: PMC8461898
Gene lists read by software from the paper's tables and supplementary files (Rummagene). Names were converted to human gene symbols, whatever the organism studied; row order is not kept.

Column: 12935_2021_2159_MOESM3_ESM.xlsx-Sheet1-Additional_file_3_Upregulated_and_downregulated_genes_in_JHC7-CMTM3_in_comparison_of_JHC7-MOCK_cells
Caption: CMTM**3**  Additional file 3. Upregulated and downregulated genes in JHC7-CMTM3 in comparison to JHC7-MOCK cells (padj < 0.05)
Genes (404): FRZB SPTLC3 HSP90AA1 ERFL TBX2 COL1A1 NXPH4 GPR155 IGF1R CLIC1 TNFSF10 HOOK1 ETAA1 TRAM1L1 CCDC116 MKNK2 INAFM1 DDX39A ZFP36 SELENOP SH3GL1 SMOX POU2F2 GDF15 TRPC1 KIF26A SH3BP4 IL18 C1QL1 NQO1 SESN2 DNTTIP2 NTN4 MLXIPL ZNF777 HKDC1 ARHGDIA LRRN2 RHOBTB3 CALCB LPGAT1 PIGV FGFR2 FUT3 MYBL2 NPC1L1 MRPL23 H1-10 SLC26A2 LGR5 GAGE1 ZNF780B OLFML2A CCNP HSPA8 IER5 ZFAND2A NME1 TEDC2 FBXO48 TONSL TNFSF15 PTPN21 EIF3C FAM135B PLEKHF1 NRBP1 PIGM SAMD9 ARHGEF2 HBEGF DLG2 TRIM16 IRX5 RELT NGFR BAK1 DNAJB6 TRIM66 PHB1 H3-3B DDIT3 CACNA1G FLRT2 ITGB4 ZNF473 CKS2 NACC1 LYST HSPH1 ATF3 IFT70A CKB CARF CNTN2 PTGS2 LEPROT BRD3OS TRIB3 PDCD1LG2 HSPB1 LIPA MRPL18 NR4A1 JRK GAGE2A JMJD6 EEIG1 SHH DUSP19 SNRPC GHR HOATZ ZNF655 ADM CAVIN2 PHLDA3 ENPP4 IL7 CDC25A KIF21B IGFBP5 SQSTM1 INHBE DEDD2 SAMD5 JPT1 ATAD3A SORCS3 HSPD1 GADD45A CD226 UQCRHL HSP90AB1 PLD1 TINCR MARCKSL1 ZNF780A DDIT4 PDE4B SUMF1 EHHADH CCDC121 CMTM3 PRKD2 KCNK2 NPR3 BST2 TNFRSF19 TMEM106B SCARF2 SELENOW RFC2 SOX9 C1orf116 HSPA1B FKBP4 LINGO1 MBLAC2 UNC5B DENND11 NRIP1 COL22A1 DPY19L3 POLR2I FLAD1 TLR4 CITED2 TXLNB BCKDHB SERTAD1 TSPYL2 CA2 NUDC DDX60L PPP1R18 CILK1 NABP1 CSRP2 TCF21 TMEM207 PEA15 VWA5A DPY19L4 INSR ZDBF2 SOD1 FABP5 ZNF552 ATP9A TP73 MCRIP1 PCNX2 GAGE12H SOX5 C3orf49 FRMPD4 RUVBL2 CCT5 IFT70B RASSF1 FGF21 CYCS PDK4 C11orf71 PNMA2 L3HYPDH CCDC9 OSGIN1 FUT1 LOC102724594 IAH1 RBM15 SRRM3 TLR1 TMEM150C PITX1 GADD45B CCT3 HOXB9 TMEM87B USP5 ANKS1A AOC3 IKZF2 DRD4 TPI1 POLI FOS PBX1 TCAF2 NLGN4X PPP1R15A PTGES3 CCDC191 HMOX1 CYP2U1 ZNF573 H6PD PGAM5 FERMT3 XYLT1 PSMB3 EFR3A CHAC1 TNS3 PLEKHO1 BBS12 SEMA3C CALCA SLC35F5 BAMBI PKD2 HSPE1 PPIF FOXM1 SDC1 GLRA3 IRS1 TMEM185B PPL PLPP6 SHISA2 LGALS9 AARS1 CNR1 DOP1A RNF168 HGSNAT NES IFITM10 TCP1 CEBPB ZNF608 DNAJA1 AK6 CKS1B SLC51B KCNE4 CDCA5 KLHL27 DDA1 RASD1 GABRB3 CFAP44 TACR1 ZNF347 PRUNE2 CCN2 HSPA4L DDIT4L RCC2 SLC12A6 TP53 WWP2 MXD1 FOXP2 SLC16A12 CXCL1 CDT1 SEMA3D DNAJB1 CHST11 SOX6 TIGD6 ZNF772 ZNF181 ACCS SLC2A4RG PSMC3 MFAP3 AHSA1 BIRC5 CRYAB ZNF589 SORBS2 RPS6KA1 SYNC FBXL4 YRDC ALG10B STIP1 SATB1 TGFBR3 MBOAT7 SLC3A2 SYCP2L ZBED8 BTBD8 RHOC KAT14 TRMT9B AMOT EFHC1 SLC2A12 RHOBTB1 PHLDA2 TMEM67 ORC1 FABP3 SPACDR PTMS CDC34 SERPINH1 DES TMEM81 BAG3 PKMYT1 EGFR INTU IER5L TUBB3 GAPDH TUB ABRAXAS1 LONP1 ETV1 C1QTNF6 RANGAP1 ZFP3 CHORDC1 TTC9C MS4A15 RNF170 FTL WDR18 WDR35 BANF1 NXF1 ECM1 COL8A1 TP63 CHRM2 LANCL1 NDNF TTPAL ZNF518A IL32 S100P UPP1 ACOT7 PCMTD2 TRAF2 HSPA1A PAPLN ZNF532 SYTL5 CYBRD1 HSPA6 MYPN MICB ATP6V1E2 RILPL1 CACYBP PEX11B EIF1AD TMEM200A NHLH1 CEP126 ZNF302 RBM43 AMOTL2 WDR5B ZDHHC18

Column: 12935_2021_2159_MOESM3_ESM.xlsx-Sheet1-Unnamed_1
Caption: CMTM**3**  Additional file 3. Upregulated and downregulated genes in JHC7-CMTM3 in comparison to JHC7-MOCK cells (padj < 0.05)
Genes (404): SLC2A12 C1orf116 WDR5B NHLH1 ATP9A RNF168 FBXL4 NR4A1 CDC34 PEX11B TP73 RANGAP1 SCARF2 DLG2 TRAF2 JPT1 LINGO1 ALG10B TMEM81 NES KLHL27 DRD4 ACCS COL8A1 DNAJB6 PPL ZNF573 CCT5 CCDC116 VWA5A ZNF473 MBOAT7 CACNA1G NACC1 HOOK1 CCDC9 SEMA3C SNRPC IGFBP5 CDCA5 CKB ARHGEF2 PBX1 DEDD2 IER5L CHST11 NQO1 RFC2 LGALS9 GPR155 IER5 ATF3 HKDC1 RASSF1 UNC5B NRIP1 TMEM150C GLRA3 BTBD8 NTN4 MXD1 TGFBR3 USP5 RUVBL2 FOXM1 CAVIN2 PLD1 ZNF655 SAMD9 CCNP C1QTNF6 RNF170 ECM1 IGF1R HSPA8 ANKS1A ZNF117 ITGB4 H1-10 HSPA6 TEDC2 LIPA IAH1 TRIM16 KCNE4 HOXB9 RPS6KA1 CDT1 LANCL1 GAGE1 PKMYT1 INSR ZNF518A HSPB1 TTC9C AHSA1 FOS TRIB3 SOX5 ZNF347 SAMD5 S100P TTPAL KIF21B CNTN2 DES SPACDR PDK4 PAPLN GHR TMEM67 TONSL CYP2U1 TUBB3 SELENOW ORC1 SDC1 TRMT9B YRDC TMEM87B NBL1 TINCR PHLDA2 HSPA4L TLR4 PIGM PSMB3 FLAD1 IRX5 LOC102724594 HMOX1 CCT3 RILPL1 CNR1 LONP1 MYBL2 ZNF772 SLC16A12 SLC2A4RG BRD3OS ZNF608 JRK COL1A1 PTPN21 FABP3 CEP126 SERPINH1 SERTAD1 CMTM3 IFITM10 EEIG1 GADD45B BANF1 MCRIP1 EFHC1 RBM15 HSP90AA1 TCAF2 PCMTD2 IL7 TBX2 BCKDHB GAGE12H TMEM207 NLGN4X CRYAB GAPDH TRIM66 FBXO48 H6PD WDR35 TCP1 SH3BP4 DDX60L JMJD6 POLR2I SEMA3D TACR1 NXF1 TRPC1 SOX9 CARF ZFP36 MBLAC2 CA2 PIGV BAMBI WWP2 CHAC1 RHOC DNAJA1 CYCS EFR3A CKS2 TMEM106B TUB DNTTIP2 OSGIN1 KIF26A HGSNAT LYST AOC3 PHLDA3 TXLNB MICB SPTLC3 TSPYL2 PNMA2 EHHADH BBS12 SLC26A2 MYPN CALCA PTGES3 CILK1 IFT70A FKBP4 BIRC5 PPP1R18 TRAM1L1 CCDC121 PEA15 SQSTM1 CLIC1 FGFR2 ZBED8 HBEGF CHRM2 TIGD6 RBM43 CFAP44 DPY19L3 PRKD2 MRPL23 ZNF552 FRZB SOD1 ETV1 LRRN2 SMOX FTL LGR5 PGAM5 TPI1 C11orf71 ATP6V1E2 DDIT4 UPP1 PDE4B FRMPD4 RHOBTB1 TNS3 TNFSF10 FABP5 SHH NXPH4 CALCB PPIF HSP90AB1 BST2 MLXIPL SUMF1 EIF3C PTMS COL22A1 CEBPB C3orf49 PSMC3 TP53 OLFML2A MARCKSL1 LEPROT DENND11 INTU DDIT4L EGFR ZDHHC18 ENPP4 PTGS2 IL32 DOP1A L3HYPDH TMEM185B H3-3B DDA1 DNAJB1 PLPP6 FAM135B SORBS2 ZNF302 CHORDC1 HSPA1A IKZF2 SYNC NME1 SLC35F5 HSPD1 SYCP2L IL18 PITX1 DPY19L4 NUDC XYLT1 HSPE1 ZNF780B FOXP2 LPGAT1 MS4A15 RASD1 PLEKHF1 C1QL1 PCNX2 NDNF FGF21 NRBP1 ZFAND2A POU2F2 SLC51B NABP1 CYBRD1 ZDBF2 SH3GL1 WDR18 CSRP2 CACYBP GADD45A SLC3A2 TMEM200A DDIT3 CITED2 ZNF589 DUSP19 TNFSF15 CKS1B ABRAXAS1 RCC2 PPP1R15A RELT HSPH1 MFAP3 SELENOP KCNK2 ZNF181 GABRB3 ZFP3 ZNF532 SESN2 IRS1 HSPA1B FUT3 TNFRSF19 NPC1L1 AMOT MKNK2 FERMT3 AMOTL2 SATB1 PKD2 SHISA2 PHB1 PLEKHO1 ZNF777 POLI RHOBTB3 ACOT7 CXCL1 STIP1 INHBE CCDC191 ADM AARS1 AK6 FUT1 SOX6 KAT14 HOATZ SORCS3 CD226 BAG3 ARHGDIA SYTL5 ATAD3A NGFR TLR1 DDX39A GDF15 TCF21 ZNF780A MRPL18 SLC12A6 SRRM3 FLRT2 EIF1AD GAGE2A UQCRHL PDCD1LG2 NPR3 CDC25A BAK1 TP63 INAFM1 PRUNE2 ETAA1 CCN2

Column: 12935_2021_Article_2159.nxml--Gene_ID; 12935_2021_Article_2159.nxml--Gene_name
Caption: CMTM**3**  68 upregulated and 18 downregulated genes in JHC7-CMTM3 cells vs. JHC7-MOCK cells (padj < 0.001)CMTM3TP53HSPA6HSPB1HSPA1BHSPA1ADNAJB1SERPINH1FGF21BAG3HSPH1CRYABGDF15HSP90AA1HMOX1FKBP4HSPA8SESN2MKNK2AHSA1IER5LSTIP1DDIT4FUT1HSPE1CHAC1CACYBPHSP90AA2PZFAND2ACALCAPPP1R15ADESDNAJA1TBX2IER5FABP3HSP90AB1CCDC116CHMP4BP1POU2F2CHORDC1IL32INHBEFTLHSPD1HSPA7TRIB3GADD45AFERMT3UPP1NGFRCDC25ASNORD14EADMCDT1AC093591.3NR4A1IGHEC1QL1CNTD2SMOXRASSF1CSRP2HSPD1P1AL138828.1PKMYT1KIF26AHSPA4LFAM135BSYTL5SLC26A2XYLT1SAMD5NLGN4XMBLAC2TP63YWHAEP1AMOTL2ETAA1KCNK2OR7E19PLINC00294CARFLYSTTRMT9BIL7
Genes (75): FKBP4 CDT1 FABP3 CHORDC1 CARF IER5L CSRP2 FGF21 LYST HSPA6 ETAA1 SAMD5 NGFR HSPE1 SLC26A2 IL32 INHBE GDF15 HSP90AA1 HMOX1 C1QL1 HSPD1 DNAJB1 IL7 SERPINH1 DES IER5 HSPB1 BAG3 TP63 ADM PKMYT1 TRIB3 FTL CRYAB ZFAND2A TRMT9B TP53 CMTM3 XYLT1 AHSA1 DDIT4 NR4A1 STIP1 FUT1 RASSF1 UPP1 MBLAC2 POU2F2 KIF26A CACYBP MKNK2 CDC25A PPP1R15A NLGN4X HSPH1 SESN2 DNAJA1 KCNK2 FAM135B AMOTL2 HSPA4L CCDC116 CHAC1 CALCA HSPA1A HSPA1B HSP90AB1 FERMT3 HSPA8 SMOX SYTL5 CCNP TBX2 GADD45A
